Paper: PMC10995277
Gene lists read by software from the paper's tables and supplementary files (Rummagene). Names were converted to human gene symbols, whatever the organism studied; row order is not kept.

Column: JCSM-15-603-s001.docx-1-Gene_symbol
Genes (174): PAX7, HSPA8, UCP3, TRAF3, OGDH, EIF4E, ATP2A1, ATG9A, ATP2B2, PSMC1, MSTN, PFKM, TRIM63, MT1A, ZFAND5, CYCS, ITPR1, CAPN1, NAT1, PDHA1, MYH1, SOCS3, FOXO1, ATP6AP2, TFAM, MYL1, FABP3, ATP2B4, CANX, CAPN2, TNFRSF1A, CUL4A, COX5B, NDUFB5, HADH, SLC39A6, NFE2L2, IL6R, YWHAZ, FBXO32, COL1A1, MYO5C, PRKAA2, IRS1, CAMK2A, CAMK4, IFI30, COX6B1, MAP1LC3A, IKBKB, STAT3, ADIPOQ, ALDH2, RICTOR, CALM1, TJP2, TUFM, MAPK3, TNC, EFS, TFB2M, CASQ1, MPST, RHOA, GAPDH, ACTA1, PDIA2, NAT2, MYL11, MYLK2, RYR1, MPC2, COL2A1, FST, COL6A3, PDK2, MTOR, NFKB1, NDUFB3, SDHA, PDK4, STIM1, TNNT1, ATF4, UQCC2, PPP3CA, MTFR1, OTOP1, FGF21, MDH2, TGFB1, MYL6, PLIN3, PDPK1, UCP1, HMBS, ATP5F1B, JPH1, CALR, PPARGC1A, RPS6KB2, RPTOR, CS, GSK3B, SIX1, NRF1, SREBF1, OSTN, IGFBP1, SRF, RPS6KB1, IDH2, INSR, PSMA1, CTNNAL1, GPD2, DLAT, COX5A, PIK3R5, TTN, TRPM7, POLRMT, IER2, CAT, SCNN1A, CRTC1, DLD, BECN1, MYH4, PTEN, B2M, PYGM, CPT1A, RELA, TLR4, SOD2, PRKAB1, MYOG, MAPK9, STAT1, CTSL, IGF1, EIF2S1, OPTN, ATG12, EIF4B, IL6, MYH2, MYH3, ACO1, PPARG, HK2, AKT1, ATP2A2, MCUR1, ATF6, CARM1, SLC2A4, HIF1A, LDHA, CCL19, CASP8, ATP5ME, PAX3, PKM, PPARA, TNNC2, PRKAA1, BRD4, MYF6, ITPR3, PSMC4, IGBP1, JKAMP
